Paper: PMC8826646
Source: Rummagene, which extracts columns of genes from supplementary tables. Genes are given as human symbols even where the study used another organism, and not in the table's order.

Column: mmc3.xlsx-Raw_data_-_Multi-G_competition-Unnamed_0; mmc3.xlsx-Reorganized_for_Fig_6B-Unnamed_1; mmc3.xlsx-Reorganized_for_Fig_6B-Unnamed_9; mmc3.xlsx-Reorganized_for_Fig_6B-Unnamed_17
Caption: Figure S6 for full details about the models and additional tested assumptions. See also **Table S3**  Table S3. Detailed results of the multigenerational competition experiment, related to Figure 6GFP-positive animals are myo-2p::gfp;meg-3/4(+,+) descendants of myo-2p::gfp;meg-3/4(-/-) hermaphrodites outcrossed with myo-2p::gfp males and represent the “attractive lineage”. The same experiment was performed side by side in srd-1(+,+) (“wt”) and srd-1(-/-) backgrounds
Genes (5): BAG6 C6orf47 CLIC1 GPANK1 PRB3
